Paper: PMC3345138
Source: Rummagene, which extracts columns of genes from supplementary tables. Genes are given as human symbols even where the study used another organism, and not in the table's order.

Column: v1.xml-Table_1-Complex
Genes (15): BLOC1S1, BLOC1S2, BLOC1S3, BLOC1S4, BLOC1S6, DTNBP1, HPS4, HPS5, HPS6, SNAPIN, VIPAS39, VPS33A, VPS33B, VPS39, VPS41

Column: v1.xml-Table_1-Gene
Genes (27): BLOC1S3, BLOC1S5, BLOC1S6, DCT, DTNBP1, FIG4, GPR143, HPS1, HPS3, HPS4, HPS5, HPS6, LYST, MLANA, MLPH, MYO5A, OCA2, PMEL, RAB27A, RAB38, RABGGTA, SLC45A2, STX17, TRAPPC6A, TYR, TYRP1, VAC14

Column: v1.xml-Table_1-Human_disease
Genes (19): BLOC1S1, BLOC1S2, BLOC1S3, DNAJC21, FIG4, GPR143, HPS1, HPS3, HPS4, HPS5, HPS6, LYST, OCA2, SLC45A2, TYR, TYRP1, VPS33A, VPS33B, VPS41
